Paper: PMC9569832
Source: Rummagene, which extracts columns of genes from supplementary tables. Genes are given as human symbols even where the study used another organism, and not in the table's order.

Column: ijms-23-11211.nxml--Gene
Caption: or lipopolysaccharide (LPS)-activated BV2 cells with and without MSC-EV treatment (primers are listed in **Table 1**)  Primers for RT-PCRCASP1CCL3GAPDHIL1βIL6AIF1BMP7CCL5GFAPNFκBPHLPP1S100A6SERPINE1
Genes (11): GFAP, CCL5, S100A6, AIF1, SERPINE1, IL6, CASP1, GAPDH, CCL3, BMP7, PHLPP1
